Paper: PMC12335101 (part 2 of 2)
Source: Rummagene, which extracts columns of genes from supplementary tables. Genes are given as human symbols even where the study used another organism, and not in the table's order.

Column: 12575_2025_286_MOESM1_ESM.pdf-9-IL4R
Genes (31): LAPTM5, LAPTM4B, MAP1LC3A, LAMTOR1, LAT, NAGA, MAN2B1, MRGPRX2, NAGLU, KIF1B, MAP6, MILR1, LAMP1, KXD1, LGALS9, LAT2, MCOLN1, NAGPA, LRRK2, MFSD8, MYH9, LAMP2, LAPTM4A, LGMN, LIPA, LYN, MANBA, KIT, M6PR, LAMP3, MT3

Column: 12575_2025_286_MOESM1_ESM.pdf-10-H2AC8
Genes (18): H2AC19, H2AC21, H2AC18, H2AB2, H2AC11, H2AC14, H2AC16, H2AC7, H2AC15, H2AZ1, H2AB1, H2AZ2, H2AC4, H2AC13, H2AC17, H2AL3, H2AC6, H2AJ

Column: 12575_2025_286_MOESM1_ESM.pdf-10-CLTA
Genes (30): FER, CTSF, CTSG, CTNS, CTSW, CTSA, FLCN, TSLIG3A, CTSE, CTSB, DNASE2B, CTSC, CPLX2, DEF8, ENTPD4, CTSZ, CLTCL1, CTSL, CLU, CTSH, FES, CLTB, CTSS, CTSK, CTSO, CTSD, FGR, CTSV, CLTC, DNASE2

Column: 12575_2025_286_MOESM1_ESM.pdf-10-NAPSA
Genes (30): RAB7A, PIK3CG, NR4A3, NEDD4, PTGDS, PIK3CD, PSAP, PPT2, NCOA4, PLEKHM2, NPC1, PIK3C3, PIP4K2A, PIP4P1, S100A13, NPC2, PDPK1, PTGDR, PLA2G3, PPT1, RAC2, RAB34, PLA2G15, PSAPL1, PLEKHM1, RAB3A, PIP4K2B, RUBCNL, NEU1, NDEL1

Column: 12575_2025_286_MOESM1_ESM.pdf-11-Unnamed_0
Genes (6): ARF6, MTOR, RAC1, MET, PFKFB3, GIT1

Column: 12575_2025_286_MOESM1_ESM.pdf-11-Unnamed_1
Genes (13): PCK2, AURKA, ROCK1, MRTFA, KIF2C, RHOA, MTUS2, EZR, MTOR, TNFSF10, GZMB, AR, TP53

Column: 12575_2025_286_MOESM1_ESM.pdf-11-Unnamed_2
Genes (13): FLNA, MYH10, DECR1, TLN1, SLC3A2, ACTB, FLNB, NCKAP1, SLC2A1, RPN1, MYH9, MYL6, SLC7A11

Column: 12575_2025_286_MOESM1_ESM.pdf-11-Unnamed_3
Genes (13): HK2, FBP1, PFKP, HKDC1, FBP2, GCK, GPI, PFKL, ALDOC, ALDOA, HK1, PFKM, HK3

Column: 12575_2025_286_MOESM1_ESM.pdf-11-Unnamed_4
Genes (13): IDNK, RPIA, RGN, KL, PRPS1L1, GUSB, PRPS1, GLYCTK, SHPK, DERA, PRPS2, TALDO1, RBKS

Column: 12575_2025_286_MOESM1_ESM.pdf-12-HSP90AA1
Genes (20): IFNB1, IL17A, IFNA1, PDIA3, IL17RA, TLR4, PRF1, MYD88, IL1B, IL1R1, NT5E, IFNGR1, PIK3CA, IFNG, LY96, IL10, TNF, IL6, P2RX7, NLRP3

Column: 12575_2025_286_MOESM1_ESM.pdf-12-SIK1
Genes (27): CDH1, PTEN, ERBB2, TLE1, BAX, ITGA5, MAPK3, PDK4, ITGAV, MCL1, ZNF304, BCL2L1, PIK3CA, CTNNB1, FN1, MAPK1, BCAR1, CASP3, PTGS2, TP53, BMF, DAPK2, STAT3, PAK1, BAD, ANGPTL4, PTRH2

Column: 12575_2025_286_MOESM1_ESM.pdf-12-CLDN1
Genes (24): XIAP, HRAS, CCR7, KRAS, CDKN1A, MSLN, CDKN1B, PPARG, MUC1, LGALS1, MYC, CDK11B, SMAD4, IL6, KLF12, PLK1, ITGB3, PLAU, THBS1, BID, SESN2, PYCARD, NTRK1, CDK11A

Column: 12575_2025_286_MOESM1_ESM.pdf-12-Unnamed_0
Genes (26): ZBTB7A, MET, VTN, RANBP9, INHBB, PRKCQ, RB1, HAVCR2, MDM2, RAF1, SESN1, KDR, PARP1, PRKCI, ELANE, PDCD4, BRCA2, NFE2L2, PLG, ZEB1, SP1, KL, SESN3, DOCK1, CD24, PRP4K

Column: 12575_2025_286_MOESM1_ESM.pdf-12-ITPRIP
Genes (24): PTPN1, SEMA7A, MYH9, PPP2R2A, SIRT1, GLUD1, MMP11, BST2, CCN1, FASN, CTNND1, ARHGEF7, PPP2R1A, COL4A2, BCL2L15, NOTCH3, CCDC178, TPM1, PPP2R2D, PPP2R5A, CD151, SHC1, RPS6KB1, SNAI2

Column: 12575_2025_286_MOESM1_ESM.pdf-12-PLPP2
Genes (27): DDIT3, DSTYK, CTDSP2, MKNK2, UBE2U, MYLK, OCA2, GPR153, CCR4, LPAR1, PPP3CA, RGR, G6PC2, CDK4, RNF181, MAPK8, CDKN3, MAP2K2, ADGRG1, PI4KB, TNK2, LCK, PRAG1, ATP23, CFD, UQCRC1, GPR15

Column: 12575_2025_286_MOESM1_ESM.pdf-12-PTK2
Genes (8): CXCL8, LPAR2, CTNNA1, DIAPH1, PIKFYVE, MCOLN1, CTTN, FOXO1

Column: 12575_2025_286_MOESM1_ESM.pdf-12-CAPZB
Genes (24): NDUFS1, NUBPL, CD2AP, CNOT1, PDLIM1, BRK1, WASF2, IQGAP1, NDUFC1, RAC1, NDUFS2, GYS1, NDUFA10, DSTN, LRPPRC, INF2, CYFIP1, NCKAP1, EPAS1, ACTN4, OXSM, ABI2, CCNC, PPM1F

Column: 12575_2025_286_MOESM1_ESM.pdf-12-ALDOB
Genes (26): LDHC, DLAT, ADH1A, ENO2, GAPDH, TPI1, PGAM2, PGAM4, ENO1, PDHA2, PGK2, ADH1B, PGAM1, PKLR, ENO4, PDHA1, LDHAL6B, LDHA, ADH1C, LDHB, ENO3, DLD, PDHB, GAPDHS, PGK1, PKM

Column: 12575_2025_286_MOESM1_ESM.pdf-12-UGT2A1
Genes (27): DCXR, AKR1B15, UGT1A10, UGT2B7, UGT1A1, UGT2B10, SORD, UGT1A6, AKR1B10, UGT1A9, UGP2, AKR1B1, UGT1A4, UGT2A2, UGT1A8, UGT2A3, UGT2B4, UGT2B15, UGT2B28, CRYL1, UGT2B17, UGT1A3, UGT1A7, UGDH, UGT2B11, UGT1A5, XYLB

Column: 12575_2025_286_MOESM1_ESM.pdf-13-CYCS
Genes (23): BSG, AKT2, IGF1, RHOA, TLE5, IGF1R, CFLAR, ILK, ANKRD13A, MYBBP1A, TIMP1, ITGA2, MTOR, HIF1A, YAP1, STK11, ANXA5, BDNF, CSPG4, DAP3, BRAF, BIRC5, ITGA6

Column: 12575_2025_286_MOESM1_ESM.pdf-13-RAC1
Genes (23): CXCR4, RHOG, RIPK1, PDGFB, GRHL2, MMP9, FAS, HMGA1, PTHLH, NOTCH1, EDA2R, MAPK11, CCAR2, EZH2, BIRC3, CCN6, SOD2, MYO5A, MTA1, GLI2, NQO1, MMP13, ABL1

Column: 12575_2025_286_MOESM1_ESM.pdf-13-CRYAB
Genes (22): YWHAZ, FGF2, LTF, SDCBP, CASP10, PLAT, TLR3, UBE2C, PIN1, PAK4, HK2, ROCK1, ABHD2, IL1RAP, VEGFA, MGAT5, TRIM31, NRAS, IQGAP1, PDGFRB, SPIB, EPHB6

Column: 12575_2025_286_MOESM1_ESM.pdf-13-MAPK1
Genes (22): CASP3, NFKB1, CASP7, TP53, XBP1, PEBP1, ERN1, EIF2S1, CSF1, ATF6, ITPR3, RYR2, CASP9, MCU, PDCD5, IGF1R, MAPK14, AKT1, CASP4, PDCD6IP, RYR1, HSPA5

Column: 12575_2025_286_MOESM1_ESM.pdf-13-ADH7
Genes (16): AKR1A1, MINPP1, PGM2, PGM1, ACSS1, ALDH2, GALM, G6PC2, G6PC3, ADPGK, ACSS2, ADH6, ADH4, G6PC1, ADH5, BPGM

Column: 12575_2025_286_MOESM1_ESM.pdf-13-DHDH
Genes (23): GMDS, FPGT, PFKFB4, CRPPA, GALE, TKFC, GALK1, FGGY, GFUS, PMM2, ENOSF1, PFKFB3, GMPPA, GMPPB, KHK, PFKFB1, FCSK, PMM1, TIGAR, GLB1, MPI, PFKFB2, GALT

Column: 12575_2025_286_MOESM1_ESM.pdf-14-ITGA3
Genes (29): MAP2K1, LGALS3, CHEK2, SKP2, BAK1, ITGA4, CXCL12, PTGDR, CD44, PIK3R1, PHLDA2, CCND1, PTK2B, CTTN, PIK3CG, TGFB1, CALR, ABHD4, PIK3R3, E2F1, FADD, EGF, CDCP1, MAPK8, ATF4, DAPK1, HGF, ITGB4, PLAUR

Column: 12575_2025_286_MOESM1_ESM.pdf-14-SIK2
Genes (25): SIRT3, NTF3, ZEB2, EPHA2, TNFSF10, EIF2AK3, CEACAM3, EDIL3, CDH2, LAMA3, CLU, S100A4, LATS1, CSNK2A1, LAMC2, SPINK1, OLFM3, CPEB2, ETV4, TSG101, HTRA1, LAMB3, ANGPTL2, TLN1, NAT1

Column: 12575_2025_286_MOESM1_ESM.pdf-14-TWIST1
Genes (26): PRDX4, LPAR1, ZNF32, EEF2K, HSP90B1, CDH3, TUBB3, LRP1, PTPN11, KDM3A, BNIP3, SLC2A1, TCF7L2, BMP6, ELK1, PAK3, PPP2CA, CASP6, PTK6, LMO3, BNIP3L, PIK3R2, HMOX1, CD36, PAK2, PRKACA

Column: 12575_2025_286_MOESM1_ESM.pdf-14-PCK1
Genes (29): SDHB, PCK2, DLST, ACO2, ACLY, G6PD, PGLS, SUCLG1, IDH2, SDHC, PC, MDH1, IDH3B, OGDH, RPE, IDH3A, IDH3G, MDH2, SUCLA2, ACO1, SDHD, FH, OGDHL, IDH1, CS, SDHA, SUCLG2, PGD, H6PD

Column: 12575_2025_286_MOESM1_ESM.pdf-14-LCT
Genes (28): ACSL4, OXSM, ACACB, MGAM, ACSL5, B4GALNT2, SI, ACSF3, ACSL1, MIOX, CBR4, GANC, HTD2, GAA, LALBA, FASN, HSD17B8, MECR, ACSL3, MGAM2, OLAH, ACACA, MCAT, ACSBG1, ACSL6, ACSBG2, ACAA2, GLA

Column: 12575_2025_286_MOESM1_ESM.pdf-15-Unnamed_0
Genes (20): ENTPD8, IL17A, ITPA, NUDT2, GMPS, NME2, ENTPD5, GDF2, ENTPD4, XDH, ENTPD1, NME4, ENTPD6, ENTPD3, AK9, NME3, CANT1, NUDT16, NME1, GLO1

Column: 12575_2025_286_MOESM1_ESM.pdf-15-Unnamed_1
Genes (18): CDA, UCK1, NT5C3B, CMPK1, CAD, CTPS2, ASMTL, UPP2, CMPK2, UCKL1, DHODH, NT5C3A, CYP2A7, UPP1, UCK2, CYP2A6, CTPS1, UMPS

Column: 12575_2025_286_MOESM1_ESM.pdf-15-Unnamed_2
Genes (18): DBT, GCLM, GSS, MCEE, CDO1, HSD17B10, TST, PCCA, BCKDHB, MMUT, IVD, HIBCH, BCKDHA, GCLC, MPST, ACAD8, PCCB, BCAT1

Column: 12575_2025_286_MOESM1_ESM.pdf-15-Unnamed_3
Genes (18): P4HA2, TYR, HOGA1, GSTZ1, HDC, UROC1, LAP3, P4HA3, FAH, PRODH2, CARNMT1, HNMT, P4HA1, HGD, HAL, AMDHD1, FTCD, L3HYPDH

Column: 12575_2025_286_MOESM1_ESM.pdf-15-Unnamed_4
Genes (18): GYG2, GPX1, GPX3, GYS1, GPX7, GSR, GPX2, PRDX6, GPX4, GYS2, GPX6, GYG1, GPX8, NAT8, GBA3, GBE1, GPX5, TXNDC12

Column: 12575_2025_286_MOESM1_ESM.pdf-16-THEM4
Genes (32): LBR, ACAA1, CPT1A, THEM5, FDFT1, EBP, CPT1C, HSD17B7, ACADSB, ECI2, CYP51A1, CPT1B, SQLE, ACAT2, LSS, ACADM, SC5D, DHCR24, GCDH, ACADS, NSDHL, CYP2U1, ACOX3, ACOX1, CPT2, ACADVL, ACADL, MSMO1, ACAT1, ECI1, TM7SF2, EHHADH

Column: 12575_2025_286_MOESM1_ESM.pdf-16-CYP19A1
Genes (32): NDUFS1, NDUFV2, MT-ND2, NDUFS2, NDUFA9, MT-ND5, MT-ND3, NDUFS4, MT-ND6, NDUFS5, LRTOMT, NDUFA8, NDUFS7, NDUFS8, NDUFA7, NDUFA1, MT-ND4L, COXFA4L2, NDUFS3, NDUFV3, NDUFA3, NDUFA5, NDUFV1, NDUFA2, NDUFS6, MT-ND4, NDUFA6, HSD17B11, HSD17B3, MT-ND1, COMT, COXFA4

Column: 12575_2025_286_MOESM1_ESM.pdf-16-ATP5ME
Genes (32): ATP6V1E1, ATP6V1C1, ATP6V1B2, ATP6AP1, ATP5MG, ATP6V1H, ATP6V0B, ATP6V1D, ATP5PF, ATP6V1F, ATP6V0A4, MT-ATP8, ATP6V0D2, ATP6V1G2, ATP5MF, ATP6V0A1, ATP6V1G3, ATP6V0D1, ATP4A, ATP6V0C, ATP6V1B1, ATP6V0A2, ATP6V1C2, ATP6V0E2, ATP12A, ATP6V1G1, ATP6V1E2, ATP6V0E1, PPA2, TCIRG1, ATP6V1A, ATP4B

Column: 12575_2025_286_MOESM1_ESM.pdf-16-GMPR
Genes (32): ADCY9, ADCY2, NPR1, RRM2, ADCY3, NPR2, PDE1C, GUCY1A1, GUCY2C, PDE1B, ADCY7, ADCY6, PDE1A, ADCY1, GDA, ADCY5, HDDC3, RRM2B, ADCY10, ADCY8, GUK1, GUCY2D, GUCY1A2, HDDC2, GMPR2, GUCY1B1, DGUOK, PRUNE1, RRM1, ADCY4, GUCY2F, DCK

Column: 12575_2025_286_MOESM1_ESM.pdf-16-DCTPP1
Genes (32): ASNS, GFPT2, DCTD, RIMKLB, RIMKLA, GAD2, ASPA, GAD1, UPB1, GFPT1, TK1, DUT, TYMS, NIT2, IL4I1, ALDH4A1, ASRGL1, SHMT2, TK2, DPYS, DTYMK, ASPNAT, DDO, ABAT, FOLH1, SHMT1, GRHPR, AGXT2, ALDH5A1, DPYD, AGXT, TYMP

Column: 12575_2025_286_MOESM1_ESM.pdf-16-HIBADH
Genes (32): KMT2D, HYKK, KMT2E, AOX1, OXCT1, SETD1A, SMYD2, CAMKMT, HMGCLL1, OXCT2, SETD1B, ALDH6A1, SETD7, AASS, AACS, KMT2C, ASH1L, KMT2A, MCCC2, PRDM7, PRDM9, AUH, SMYD3, MCCC1, HMGCS1, DHTKD1, PHYKPL, SMYD1, HMGCL, KMT2B, AADAT, HMGCS2

Column: 12575_2025_286_MOESM1_ESM.pdf-16-TH
Genes (32): AANAT, FAHD1, PAH, TDO2, PNMT, TPH2, GADL1, ACMSD, MIF, ADO, ASMT, TPH1, FMO3, ALDH8A1, FMO1, FMO5, IDO1, AFMID, MLYCD, TYRP1, DDC, DCT, CSAD, KMO, HAAO, CAT, IDO2, TPO, KYNU, INMT, DBH, FMO2

Column: 12575_2025_286_MOESM1_ESM.pdf-16-PYGL
Genes (32): ALG2, AMY2B, ALG14, RPN2, RPN1, DOLK, ALG13, AMY2A, PYGB, DPM2, ALG10B, ALG12, ALG1, AMY1C, DPM1, ALG5, ALG6, DPM3, DPAGT1, PYGM, AMY1B, TREH, STT3A, ALG3, ALG8, PGM2L1, STT3B, AGL, AMY1A, ALG9, ALG11, ALG10

Column: 12575_2025_286_MOESM1_ESM.pdf-16-C1GALT1C1
Genes (32): ST3GAL2, MFNG, B4GALT5, CHST9, ST6GALNAC4, ST6GALNAC2, B3GLCT, POMT1, B3GNT6, GCNT3, ST6GALNAC1, ST3GAL1, CHST8, B4GALNT3, B4GALNT4, GXYLT2, RFNG, POMT2, XXYLT1, OGT, C1GALT1C1L, GCNT4, ST3GAL3, EOGT, POGLUT1, GXYLT1, LFNG, POFUT1, ST6GALNAC3, POFUT2, B3GNT3, GCNT1

Column: 12575_2025_286_MOESM1_ESM.pdf-16-B3GNT7
Genes (32): GK, EXT2, AGPAT4, GPAT4, EXTL3, NDST2, EXTL1, NDST1, GPAT2, GPAT3, EXT1, HS3ST1, HS6ST2, NDST3, CHST2, CHST4, GLCE, AGPAT2, HS6ST1, HS3ST3B1, AGPAT3, EXTL2, CHST1, HS2ST1, AGPAT1, NDST4, GK2, HS6ST3, HS3ST5, HS3ST2, GPAM, HS3ST3A1

Column: 12575_2025_286_MOESM1_ESM.pdf-17-DHCR7
Genes (28): HSD17B4, ACOT8, CYP7B1, SOAT2, CYP27B1, SLC27A5, CYP7A1, TAT, CEL, AKR1C4, HSD3B7, SCP2, AMACR, CYP2R1, CYP24A1, COQ6, CYP46A1, AKR1D1, COQ3, CYP39A1, BAAT, CH25H, CYP27A1, LIPA, SOAT1, ACOX2, COQ2, CYP8B1

Column: 12575_2025_286_MOESM1_ESM.pdf-17-NDUFA10
Genes (28): CYC1, NDUFA11, UQCRC1, NDUFB10, NDUFB7, NDUFB2, MT-CYB, NDUFB11, NDUFB6, UQCRC2, NDUFA13, NDUFC2, NDUFC1, NDUFAB1, UQCRH, UQCR10, NDUFA12, KCTD14, NDUFB9, NDUFB8, NDUFB1, UQCRHL, UQCRFS1, NDUFB3, NDUFB5, UQCRB, UQCRQ, NDUFB4

Column: 12575_2025_286_MOESM1_ESM.pdf-17-PPA1
Genes (27): GOT2, GPT, LHPP, GLUD1, ADPRM, NUDT9, NUDT5, NOS1, GOT1, OTC, GPT2, GLUL, CPS1, NOS3, NOS2, GLS2, PPAT, NAGS, GLS, ASS1, GART, ARG1, ASL, ACY1, GOT1L1, ARG2, GLUD2

Column: 12575_2025_286_MOESM1_ESM.pdf-17-PDE2A
Genes (28): AK4, AMPD2, PDE3B, AK2, AMPD3, PDE3A, PDE6H, AK8, PDE6B, PDE10A, PDE5A, ADSS2, AK6, PDE11A, AK5, AK3, ADA2, ADA, PDE9A, PDE6C, PDE6A, ADK, AK7, AMPD1, PDE6G, AK1, PDE6D, ADSS1

Column: 12575_2025_286_MOESM1_ESM.pdf-17-PHGDH
Genes (28): GAMT, KYAT3, GCAT, AMT, PIPOX, CHDH, SARDH, CTH, AOC2, DAO, MAOA, PSAT1, SDS, GNMT, CBS, AOC3, PSPH, ALAS2, SRR, DMGDH, ALAS1, SDSL, GLDC, GCSH, GATM, KYAT1, BHMT, MAOB

Column: 12575_2025_286_MOESM1_ESM.pdf-17-SUV39H1
Genes (26): EZH2, PRDM6, KMT5C, PLOD2, MECOM, SETD2, NSD3, PLOD3, EHMT1, EZH1, CKM, TMLHE, PRDM2, PLOD1, PRDM16, KMT5A, SETMAR, NSD2, BBOX1, NSD1, EHMT2, DOT1L, SETDB1, SUV39H2, SETDB2, KMT5B

Column: 12575_2025_286_MOESM1_ESM.pdf-17-FMO4
Genes (28): GGT5, PCYT1B, CHAC1, SCLY, GGCT, ANPEP, TXNRD2, GGT7, DGLUCY, MARS2, GSTA5, CEPT1, GGT1, TXNRD3, PCYT2, CHPT1, TXNRD1, CHAC2, GSTA2, PCYT1A, SEPSECS, GGT6, SEPHS1, PSTK, MARS1, SEPHS2, SELENOI, OPLAH

Column: 12575_2025_286_MOESM1_ESM.pdf-17-DAD1
Genes (28): MGAT1, TUSC3, TMEM258, NEU1, OSTC, MGAT3, MGAT5, MAN1B1, MAN1C1, FUT8, GANAB, MGAT4C, MGAT4B, MGAT5B, MAGT1, MAN1A2, MAN2A1, ST6GAL2, DDOST, MGAT2, MAN2A2, MAN1A1, MGAT4D, ST6GAL1, DOLPP1, B4GALT3, MOGS, MGAT4A

Column: 12575_2025_286_MOESM1_ESM.pdf-17-POMGNT1
Genes (28): POMGNT2, UAP1, CHST10, POMK, B3GAT2, CHIT1, FUT4, GNPDA2, GALK2, FUT9, LARGE1, GNPDA1, FKRP, B3GAT1, CHIA, UAP1L1, RXYLT1, GNE, NAGK, FKTN, RENBP, B4GAT1, PGM3, LARGE2, GNPNAT1, AMDHD2, NANS, B3GALNT2

Column: 12575_2025_286_MOESM1_ESM.pdf-17-AGPAT5
Genes (28): MBOAT2, PLPP2, DGKD, DGKA, PLPP5, PLPP4, PNPLA3, LPIN2, DGKH, LPIN3, PNLIPRP1, LPIN1, MOGAT3, DGKB, PNPLA2, PNLIP, PLPP1, DGKG, PLPP3, DGKE, DGAT1, DGAT2, DGKI, MBOAT1, DGKZ, DGKK, DGKQ, LCLAT1

Column: 12575_2025_286_MOESM1_ESM.pdf-18-COQ5
Genes (19): STS, GGCX, HSD3B1, HYAL4, SRD5A3, SRD5A1, VKORC1L1, AKR1C2, CYP21A2, AKR1C3, NQO1, VKORC1, CYP17A1, HSD3B2, SRD5A2, CYP11A1, SULT2B1, COQ7, HPD

Column: 12575_2025_286_MOESM1_ESM.pdf-18-UQCR11
Genes (19): COX6B2, COX7A2L, COX6C, COX7B2, COX7A2, COX5B, COX6B1, MT-CO3, COX10, MT-CO2, COX7B, COX6A1, HYAL3, COX4I2, MT-CO1, COX5A, COX4I1, COX7A1, COX6A2

Column: 12575_2025_286_MOESM1_ESM.pdf-18-PFAS
Genes (19): HPRT1, IMPDH1, NT5C, ADSL, RDH14, IMPDH2, NT5C2, NT5E, PAICS, APRT, NT5M, LACC1, IDS, NT5C1A, ATIC, NT5C1B, PNP, NME6, NT5DC4

Column: 12575_2025_286_MOESM1_ESM.pdf-18-ENTPD2
Genes (19): PAPSS2, ALLC, PDE4B, PDE4A, PDE7A, IDUA, PDE4C, NAT2, PDE8A, FHIT, ENPP1, PAPSS1, PDE7B, ENPP4, PDE4D, URAD, ENPP3, PDE8B, NTPCR

Column: 12575_2025_286_MOESM1_ESM.pdf-18-BHMT2
Genes (19): AHCY, SMS, AHCYL2, ARSB, AMD1, SRM, MRI1, MTR, DNMT3B, ADI1, APIP, MAT2A, DNMT3A, DNMT1, MAT2B, MAT1A, ENOPH1, MTAP, AHCYL1

Column: 12575_2025_286_MOESM1_ESM.pdf-18-CKMT1A
Genes (19): CNDP2, PYCR1, CKMT1B, AGMAT, AOC1, SMOX, CKB, ODC1, OAT, CNDP1, PYCR2, CKMT2, SAT1, SAT2, PYCR3, PRODH, CARNS1, AZIN2, HPSE

Column: 12575_2025_286_MOESM1_ESM.pdf-18-GSTA4
Genes (19): GSTA1, GSTT2B, GSTT2, GSTO2, GSTP1, MGST3, GSTM2, GSTA3, HPGDS, GSTM1, MGST2, HPSE2, GSTT1, GSTO1, GSTK1, GSTM5, GSTM4, MGST1, GSTM3

Column: 12575_2025_286_MOESM1_ESM.pdf-18-NEU3
Genes (19): GALNT17, GBA2, MAN2C1, NEU2, FUCA1, MAN2B2, GBA1, GALNTL6, AGA, MAN2B1, ENGASE, GALNT5, HEXA, MANBA, HEXD, SGSH, NEU4, HEXB, FUCA2

Column: 12575_2025_286_MOESM1_ESM.pdf-18-NANP
Genes (19): ALDH18A1, CYB5R4, HGSNAT, NPL, CYB5R1, HYAL2, PPT1, NME7, LANCL1, BCAT2, CYB5R2, COX7C, UXS1, CYB5R3, GALNT11, CYP11B1, CMAS, CYB5R5, NAT1

Column: 12575_2025_286_MOESM1_ESM.pdf-18-PNLIPRP2
Genes (17): B3GAT3, NAGLU, B4GALT7, GALNS, LIPF, XYLT2, MGLL, MOGAT1, GNS, AGK, LPL, XYLT1, LIPC, ABHD16A, PNLIPRP3, B3GALT6, LIPG

Column: 12575_2025_286_MOESM1_ESM.pdf-20-Genes
Genes (26): ATP6AP1, HSP90B1, FKBP1A, DRAM2, LGALS9, CTSC, MCOLN1, COASY, CAPNS1, CHMP2A, TXNRD1, DAD1, RHEB, PGK1, BCAP31, PIR, AP1S1, CDK4, CANX, FTL, PCBP1, PSMD14, MTCH1, PGD, ADCY3, PHB1

Column: 12575_2025_286_MOESM1_ESM.pdf-20-Genes_1
Genes (26): FLAD1, GBA1, AKR1C1, PDGFRB, COX8A, AKR1C3, ITGA5, NQO1, VIM, SLC2A1, ALDOA, NONO, PSMD11, CHMP3, PPIA, RPL8, IL6R, ATP6V1E1, LAMTOR4, BLOC1S1, ITGAV, NDUFB7, MFF, IFI27L2, TALDO1, HSP90AA1

Column: 12575_2025_286_MOESM1_ESM.pdf-20-Genes_2
Genes (26): ATP6V0E1, NDUFA2, PSMA1, PSMB4, PAFAH1B3, CD46, BCAT1, TAP1, FLNA, GJA1, HEXA, DYNLL1, PHLDA2, GMPPB, IFNGR2, YWHAH, AKR1C2, UQCRB, PLG, RNF181, GAPDH, HEXB, LGALS1, PTGES3, PPT1, TFPT

Column: 12575_2025_286_MOESM1_ESM.pdf-20-Genes_3
Genes (26): DTYMK, PRDX1, ATP6V1F, SLC38A1, PMVK, UQCRH, TIMM50, HACD2, TKT, CHST12, CTNNA1, ST6GALNAC4, GGCT, SMS, PLAT, PLOD3, ENO1, G6PD, LAMTOR1, PTK2, CALR, RPS3, PEA15, PIGT, COX6C, LAMTOR5

Column: 12575_2025_286_MOESM1_ESM.pdf-20-Genes_4
Genes (26): LMNA, NDUFA13, GRINA, HSP90AB1, PTGES2, RPN2, ATP6V0B, CD4, DEGS1, FDPS, SRM, UQCR11, WASF2, APIP, NDUFS6, SQSTM1, PIK3R3, DCAF7, RIPK2, ANXA5, GNS, PSMC5, PSMD4, RGS19, S100A4, HSF1

Column: 12575_2025_286_MOESM1_ESM.pdf-20-Genes_5
Genes (26): ACADSB, ACTN4, PIH1D1, CYC1, COX6B1, GSTZ1, MYH9, GPAA1, ALG3, UACA, SHARPIN, BAX, NDUFB9, PLA2G7, PDIA3, PRKAB2, GLUL, CCND2, CHMP4B, NDUFA11, PARP1, IDI1, ITGA6, VPS35, PSMD3, ATP6V1C1

Column: 12575_2025_286_MOESM1_ESM.pdf-20-Genes_6
Genes (26): NME1, FASN, PPP1CA, MAT1A, YWHAZ, SPTAN1, HDDC2, ALDH6A1, CAV1, ABI2, CERS2, GM2A, GLA, SQLE, ENTPD1, PSMB3, HMGB2, NDUFA3, COL4A2, PSMB5, TREM2, MGAT4B, DCN, SLC25A6, UBA52, TIMM9

Column: 12575_2025_286_MOESM1_ESM.pdf-20-Genes_7
Genes (23): NOTCH3, HMGA1, RPS27A, ADH1B, LAMTOR2, STX4, PDCD5, IL3RA, KIF5B, DPM3, CD63, PGP, CLTA, NT5C, ABHD12, HYAL2, RPS7, SMYD2, PKM, CYCS, ACSL1, CLTC, GSDMD

Column: 12575_2025_286_MOESM1_ESM.pdf-21-Genes
Genes (22): PDCD5, CHST12, PAFAH1B3, TIMM50, SRM, VPS35, FKBP1A, FTL, CLTC, PKM, APIP, ATP6V0E1, CHMP4B, RHEB, YWHAZ, PSMD11, ENO1, UQCRH, PRDX1, PLA2G7, MTCH1, PHB1

Column: 12575_2025_286_MOESM1_ESM.pdf-21-Genes_1
Genes (22): FLAD1, PPT1, DCAF7, HDDC2, PGK1, RPL8, RGS19, NT5C, COASY, RIPK2, DTYMK, HMGA1, ATP6AP1, PSMD4, TXNRD1, PPIA, SQSTM1, HEXB, GLA, ITGA5, RPN2, ADH1B

Column: 12575_2025_286_MOESM1_ESM.pdf-21-Genes_2
Genes (22): DRAM2, GAPDH, IFNGR2, RPS7, GPAA1, CTSC, WASF2, LAMTOR5, PSMD14, SLC2A1, GBA1, ATP6V1E1, TREM2, DAD1, ST6GALNAC4, NONO, CTNNA1, NQO1, RPS27A, DEGS1, PGD, DYNLL1

Column: 12575_2025_286_MOESM1_ESM.pdf-21-Genes_3
Genes (22): BCAT1, MFF, ITGAV, SMS, LGALS1, TALDO1, PLOD3, YWHAH, HSP90AB1, TIMM9, GM2A, HSF1, HSP90AA1, CHMP3, PEA15, PSMB5, ATP6V1F, ABI2, LAMTOR1, GNS, G6PD, SLC38A1

Column: 12575_2025_286_MOESM1_ESM.pdf-21-Genes_4
Genes (18): AKR1C3, CLTA, SHARPIN, CDK4, ABHD12, PSMB4, TKT, HMGB2, ATP6V0B, PHLDA2, ALG3, PTGES3, PIGT, ANXA5, ATP6V1C1, PSMC5, CD63, KIF5B
